Paper: PMC11191530
Source: Rummagene, which extracts columns of genes from supplementary tables. Genes are given as human symbols even where the study used another organism, and not in the table's order.

Column: thc-32-thc248046.nxml-Table_2-Gene_symbol
Genes (39): ABL1 AR BCL2 CASP3 CAV1 CCL2 CCND1 CTNNB1 CXCL8 EGF EGFR EP300 ERBB2 ESR1 HIF1A HSP90AA1 IL1B IL6 JAK2 JUN KIT MAPK1 MAPK3 MAPK8 MMP9 MYC PIK3CA PIK3R1 PPARG PRKACA PTEN PTGS2 PTK2 RUNX2 SRC STAT1 STAT3 TNF TP53

Column: thc-32-thc248046.nxml-Table_3-Target_gene
Genes (8): CASP3 ESR1 HSP90AA1 JAK2 PTGS2 SRC STAT3 TP53
